Paper: PMC7719955
Gene lists read by software from the paper's tables and supplementary files (Rummagene). Names were converted to human gene symbols, whatever the organism studied; row order is not kept.

Column: main.nxml--Primer
Caption: of ND6 mRNA, which is not polyadenylated, as 630 nucleotides composed of ND5 sequences (**Table 2**)  Features of the 3′ ends of human liver mitochondrial mRNAs. All mRNAs except ND6 are polyadenylated. Only COX1, COX2, ND5, and ND6, have 3′ UTRsCOX1COX2COX3ATP8/ATP6CYTBND1ND2ND3ND4L/ND4ND5ND6
Genes (10): MT-ATP6 MT-CO2 MT-CO3 MT-CYB MT-ND1 MT-ND2 MT-ND3 MT-ND4 MT-ND5 MT-ND6

Column: main.nxml--mRNA
Genes (9): MT-CO1 MT-CO2 MT-CO3 MT-CYB MT-ND1 MT-ND2 MT-ND3 MT-ND5 MT-ND6
